Paper: PMC12399717
Gene lists read by software from the paper's tables and supplementary files (Rummagene). Names were converted to human gene symbols, whatever the organism studied; row order is not kept.

Column: 10238_2025_Article_1858.nxml-Table_2-Target
Genes (6): BCL2 CDK6 DOT1L PRMT5 SRSF2 TP53
